Paper: PMC10757804
Gene lists read by software from the paper's tables and supplementary files (Rummagene). Names were converted to human gene symbols, whatever the organism studied; row order is not kept.

Column: copd-18-3085.nxml--Gene_symbol
Caption: was no significant difference in PMAIP1 expression levels between the two groups (Figure 7C). **Table 2**  Correlation Analysis Between the ERS-Related Gene Expression Levels and Clinical IndicatorsAPAFPBAXPTPN1STC2
Genes (6): APAF1, BAX, PMAIP1, PPP1R3C, PTPN1, STC2
